Paper: PMC9264340
Source: Rummagene, which extracts columns of genes from supplementary tables. Genes are given as human symbols even where the study used another organism, and not in the table's order.

Column: ALZ-18-1846-s001.xlsx-Table_S15-Unnamed_3
Caption: Supporting Information  Click here for additional data file
Genes (18): GBE1 RELN ERMP1 ARL17A EPHA5 CR1 MEOX2 CPNE4 DOP1B PICALM BIN1 CHRNA7 KLK6 HLA-DRA SDF4 APP EPHA6 MAPT
